Paper: PMC9527525
Gene lists read by software from the paper's tables and supplementary files (Rummagene). Names were converted to human gene symbols, whatever the organism studied; row order is not kept.

Column: noac089_suppl_supplementary_tables_s1-s11.xlsx-Table_S5_SNV_data-Unnamed_5
Caption: genome-wide copy number and zygosity analysis, with a total sequencing footprint of 2.8 Mb (**Supplementary Table S1**)  Click here for additional data file
Genes (23): ARID1A, ARID2, ATM, ATR, CDKN2A, EGFR, KMT2D, LZTR1, NF1, NIPBL, PDGFRA, PIK3CA, PIK3CG, PIK3R1, PPM1D, PTEN, PTPN11, PTPRD, RB1, SETD2, STAG2, TERT, TP53

Column: noac089_suppl_supplementary_tables_s1-s11.xlsx-Table_S6_SV_data-Unnamed_9
Caption: genome-wide copy number and zygosity analysis, with a total sequencing footprint of 2.8 Mb (**Supplementary Table S1**)  Click here for additional data file
Genes (5): CLIP2, DMPK, MYO1D, NF1, TACC3
